Gene lists read by software from the paper's tables and supplementary files (Rummagene). Names were converted to human gene symbols, whatever the organism studied; row order is not kept.

Genes (832): SUV39H1, NCAPH, BRD9, CHAF1B, RBBP8NL, RHOV, DKC1, SYT12, GPR143, MCM2, ANXA8, NAV2, SCRIB, CXCL1, TOP2A, SUSD4, RIPK4, NHSL3, SACK1H, MPZL2, SMC4, CENPV, CTPS1, RNASEH2A, NUP107, BUB1, MELK, MICALL1, CELSR1, XDH, KIF24, SFN, LRRC1, KRTCAP3, FUT6, LSG1, GPR87, POP1, ARPC1A, TICRR, WDR90, S100A9, ZC3HAV1L, NIBAN2, SLC52A2, TNFSF10, GMPS, KIF20A, XRCC2, E2F8, INAVA, CDC42BPG, SLC2A1, SLC25A39, H4C15, PPBP, PITPNM3, CCNE1, PLXNB3, CRB3, SIX1, PTPRK, FIGNL1, SLC20A2, CHEK1, PLK1, H4C14, LAMA3, PERP, TMEM40, TLCD3A, TRIP13, KLF5, SQLE, ST14, NEK2, BZW2, KRT13, EIF3B, FAM111B, RDH13, EHF, SASS6, ABCA13, ADGRF4, ESRP1, IRF6, FANCD2, SAPCD2, KRT23, NR2F6, SPAG5, NLE1, PPP1R14C, OAS2, HS3ST1, EGFR, DNAJC6, CDCA5, SLC25A22, RASSF7, TBX1, NPW, MUC16, EIF4G1, PTPN14, MRPS17, XRCC3, TUFT1, FERMT1, MCM10, TPX2, AP1M2, CCDC85C, ESRP2, PTPRZ1, JUP, PGAM5, ILDR1, PMAIP1, CDCA8, DYNC2I2, CKS1B, STAP2, SPRR1B, OAS3, USP31, EPHB4, PLEC, EXOSC2, SKP2, TMEM54, MAL2, ADGRF1, SPC24, ALG3, TFAP2C, LIPH, PRR11, PLP2, NUP155, HOXD10, RHOD, PBK, CCNA2, GRHL1, GJB6, TLCD1, ZSWIM1, LMTK2, PCLAF, RANBP1, PLS1, PPP1R14B, UBE2C, KIF14, OIP5, SKA1, PGLYRP4, SLC25A37, SEMA4B, EPB41L4B, MARVELD2, GPT2, ZMYND19, PF4, GMNN, ANKRD18B, IL20RB, LAMB3, H2AX, SPINT2, ARHGAP39, TRAF4, DDIAS, B3GNT3, RFC5, H1-0, CLCN2, PAM16, LCN2, LLGL2, CCNB1, PIMREG, PLEKHG3, SOX15, GAPDH, AURKB, IGF2BP2, TRIM16, ARHGEF39, CYSRT1, TMEM97, AHRR, C1orf226, PACSIN3, PFKP, MAP3K13, LRRC8E, OTX1, MCM8, PKMYT1, DUSP14, AUNIP, PTPN3, PARPBP, CLDN12, CREG2, CCT5, SACK1A, HDAC1, FBXW9, PPP1R13L, FUT3, MAP3K9, DSG3, HPRT1, CLDN1, KLC3, EPS8L2, ENTPD3, FOXM1, PPP1R13B, RPL39L, UHRF1, LDHA, PGK1, PUS7, MIF, CIART, EVPL, TUBB3, POU6F2, OCIAD2, AURKA, HCAR3, ANXA8L1, ARHGAP11B, RECQL4, TMPRSS4, ZNF695, YES1, PARD3, EPHA2, MYBL2, ECE1, POLA2, BIRC5, MCM4, ATAD5, SLC4A11, GJB3, SOX2, PROM2, AP1S3, ERCC6L, LY6K, FGFBP1, PDP1, JPH1, CDT1, LTBR, EFNA3, FDPS, CEP85, PRSS22, PRICKLE3, KIF22, CDC45, GIPC1, DYNLT2B, FANCB, SYT1, CFAP20DC, CCDC86, SH3RF2, KNL1, PARS2, KIF18A, CHRNA5, PHLDA2, RAPGEFL1, KIAA1671, CDH24, MRPL21, RANGAP1, LAD1, ARHGAP8, MX1, ITPR3, C2CD4A, THOC3, DSG2, GEN1, EPPK1, EPCAM, DUSP9, KRT80, MARVELD3, TIMELESS, SKA3, C12orf56, ANKRD22, UNG, FAXC, YEATS2, PSPH, ITGB4, WDR53, FUT2, CDCA4, SLC52A3, E2F7, NECTIN1, PSMC3IP, CYP2S1, NMU, ORC6, NDC80, OPLAH, ATP6V1C2, SH2D5, B4GALNT3, ITGA2, DTYMK, HCN3, CDC25C, MKI67, CLSPN, PPL, CCNF, MRPL13, SINHCAF, EPHA1, ELMO3, PHKA1, POP7, ABCB6, TGFA, BUB1B, NPAS2, NDC1, CFAP251, KIF11, TGM1, HCAR2, CD274, STX1A, CDK1, CBLC, XPR1, LDLR, SLC6A8, OVOL1, BRCA1, ARHGEF16, MCM7, PXMP2, NRARP, SLC25A10, S100A8, STIL, CEBPG, PAQR4, S100A16, TUBB4B, ARL4D, PAX9, GRTP1, DEPDC1B, NCAPD2, NCAPG2, PTPRH, JAG2, BSPRY, RBBP8, MTFR1, ASPM, RHBDL2, SHCBP1, GINS3, LRRC8A, MCM3, UBE2S, GBP6, PKM, NET1, CSE1L, KIF21A, RAD51AP1, BOP1, TMEM79, MYH14, GRHL2, KDF1, PRRG4, DIAPH3, ELF3, IGF1R, GJB5, ABCA12, WDR62, CLSTN1, PLEKHG6, GCLM, TXNDC17, HMMR, PSMD2, MYO19, CIP2A, RAD51, FBXO45, KCNJ14, SPINT1, GINS4, ZNF750, SP8, FGFR3, LRRC4, S100A3, SACK1G, ZNF185, PLEKHN1, NUSAP1, KPNA2, TTLL12, TSKU, IL1RN, AGRN, KIFC1, GAD1, ADH7, IFI44L, CCDC150, MYORG, KNSTRN, THOP1, CEL, TPBG, PLXNA3, HMBS, TYMS, NSUN2, PRC1, CDCP1, DUSP7, ZFP64, LMNB2, SOWAHC, SPRR2A, B4GALNT4, REEP4, CSKMT, SERPINB3, SOWAHB, S100A2, TMEM45B, RAD54B, CKS2, DPH2, BRIP1, SGPP2, PRR7, S100A12, KRT8, DLGAP5, LGR4, POLE2, SELENOI, ADGRG1, TESMIN, BAIAP2L1, HMGB3, PF4V1, RAB25, FAM222A, THEM6, GTSE1, CMPK2, USP18, TK1, CDC6, DSC2, KRT16, FXYD3, PROSER2, WDR5, RCC1, DDR1, SORD, WNT7B, BMAL2, PLPP2, ASPH, CDC7, MAP7D2, CENPL, C1orf74, F11R, POC1A, PRAME, DSP, TMEM106C, CDC20, PTGES, FANCA, DNAAF5, MARS2, AOC2, FAT2, PARD6B, SH2D3A, PTTG1, ECE2, RARG, NSDHL, PAWR, SLCO1A2, FOXA1, WDR45B, CCT3, DCUN1D5, SLC29A2, LRP11, FBXO5, EPN3, LYPD3, ARHGEF5, LSR, NUDT8, ARHGAP32, TRAIP, VANGL1, SPTBN2, RFWD3, HMGA1, MAP6D1, HELZ2, SPC25, ADORA2B, RNF43, MAD2L1, GALNT3, ACACA, DBF4, LAMC2, ANLN, LYPD6B, GRB7, DLG5, ATG9B, KIF15, PAICS, HOOK1, IGF2BP3, OAS1, ABHD11, MSL3B, POLQ, UCN2, CXADR, XPOT, CKAP2L, ERBB3, LIN9, RMI1, PIGW, CEACAM19, SACK1B, KRT15, CDH3, NECTIN4, CENPO, ALDH3B2, UQCC3, ESPL1, MROH6, TONSL, CCT6A, PAK4, GPR75, TACC3, SIX2, DLG1, RACGAP1, CDCA3, NIPAL1, CNKSR1, RAD54L, DHCR7, ETV4, AK4, CHTF18, ACOT7, CCND1, CLDN4, HROB, MEX3D, DTX2, ITGB8, PATJ, JPT1, H3C14, ABITRAM, RAC3, OVOL2, IMPA2, ATAD3A, MPZL3, TACSTD2, PANX2, KRT18, CYP2J2, CEP170B, IFIT3, MET, TRIM29, PLK4, CENPK, TP63, CAMSAP3, ENDOD1, PAK6, ATP2A1, MBOAT2, HASPIN, TRIB3, NETO2, IL1RAP, POLR2H, HES1, NOP56, SPRR2F, MDFI, MATCAP2, TCF19, AMMECR1, KIF4A, AIMP2, TEDC2, DSCC1, TPRN, FHIP1A, FUT1, AACS, LRP8, LRFN4, SRD5A1, TUBA1C, KIF18B, GRHL3, ERO1A, EZH2, ESCO2, LAMA5, SACK1D, ESPN, CDKN3, GALNT14, CEP55, CEACAM1, PRRG2, CEP72, FLNB, TTC22, B3GNT5, GLTP, ALDOA, DEPDC1, RFC4, NR6A1, KRT6A, TMEM132A, RRM1, SGO1, DNA2, EIF4EBP1, CHAF1A, MUC20, SIX4, FANCI, HSD17B1, HSPD1, PKP3, MAPK8IP2, CENPI, PIGX, STARD10, ZWINT, TBL1X, NUP62CL, SPRR3, SERINC2, CORO2A, SPRR2D, S1PR5, GSDMC, IFFO2, FBXL18, PTK6, COL7A1, CDH1, NOP2, TNS4, COL17A1, TOM1L1, ASF1B, BRIX1, KIF2C, E2F1, AJUBA, HELLS, WDR43, ITGA3, GAN, GJB2, IQGAP3, F12, ZIC2, CDC50B, COX6B2, FKBP4, MTFR2, NCAPG, CHMP4C, TMEM41A, IPPK, KRT19, GGH, DTL, C3orf52, MRPL12, CTNNBIP1, CDCA2, LRATD2, IGSF9, TMEM184A, EBP, CCNB2, PI3, LARGE2, PTPRF, CDC25A, TOMM40, CENPF, HMGA2, POLD2, SHANK2, GTF2IRD1, CENPA, A4GALT, KLRG2, H3C15, ST6GALNAC2, TFAP2A, IVL, TPI1, ORC1, EXO1, CENPE, SLITRK6, TMEM201, SMAGP, PKP1, CENPN, PAFAH1B3, KIAA1549L, CSTF2, CCT2, GINS2, IPO4, B3GNT4, TUBG1, ISG15, TTK, CCDC137, ECT2, SULT2B1, EME1, POLE, FOXE1, HRAS, OTUD7B, MRPL15, SGO2, NUF2, UBE2T, TRIT1, FIRRM, FADD, C6orf132, KIF23, RAB38, PITX1, SERPINB5, CENPU, SERTAD4, SHROOM2, GNA15, FOXQ1, ALYREF, PPP1R16A, INCENP, MAP7, HJURP, TIMM8A, ZDHHC13, EXPH5, FEN1, PEDS1, SYPL1, PVR, ATAD2, H3C13, P2RY2, XPO5, ENO1, GINS1, CMTM4, SSH3, ARHGAP11A, SLC35A3, CCNE2, WDHD1, ZNF367, RRM2, TMPRSS13, FANCE, HYLS1, ACTL6A, GABRA3, MVK
Column: mmc11.xlsx-Sheet1-Unnamed_4

Genes (213): NPAS3, TNFRSF17, TNFSF8, CLEC3B, CD36, HGF, TXNDC15, MYOCD, FXYD6, MGP, CPVL, LY86, GALNT17, SGCA, PTGDS, ITIH5, DEPP1, PDK4, SORCS2, PTCHD4, TSC22D3, TNXB, ABI3BP, GEM, TMT1A, LMOD1, ZMYND15, CD163L1, BHLHE22, TXLNB, PTGIS, PADI2, SSC5D, FRZB, PIEZO2, ANK2, C16orf86, F10, ZNF215, OXER1, LRMDA, PDE4C, SULT1C4, ATP1B2, PDE6G, BEX4, CLYBL, SAMD11, JCHAIN, RHOJ, KLRC4, PDE2A, ITGA8, ITGA7, HSPB7, TAMALIN, KCNE4, RELN, SFTPC, SNX2, WT1, HSPB6, PKNOX2, TDRD10, HAAO, ATOH8, MEDAG, KLF15, HTRA4, SHE, CD209, AKAP12, ESR2, IGF1, C4B, GFRA2, CD70, ABCA10, RSPO3, GSTM5, TPSG1, SLIT3, GPIHBP1, ANGPT1, ANGPTL1, ADAMTS15, GPD1, BMF, C4A, SULT1C2, ACSS3, SLIT2, LTC4S, GATA6, DPEP1, CYP27A1, MFAP4, CCL23, ATP1A2, RUNX1T1, USHBP1, CTSG, MEOX2, EMILIN2, COL9A3, CACNB2, FRAT1, METTL24, GIMAP1, SLC25A27, AOX1, DAPK1, XCR1, FILIP1, C1QTNF7, EDNRB, INMT, ADH1B, TCEAL3, NR4A1, FABP4, SCARA5, TEK, ADCYAP1, SOD3, RHOU, LPL, MAN1C1, M1AP, PLA2G2A, CTSO, TIPE3, PALM, ECM2, IL33R, C7, DES, RAB20, PGM5, SIGLEC8, TM6SF1, ADA2, DAAM2, ARMCX1, HS3ST2, BNC2, MITF, MMP23B, COL6A6, ABCA8, JAKMIP1, TMEM266, MOXD1, FABP3, PLEKHH2, RBP4, CNRIP1, SVEP1, SCN1B, CAVIN2, COL14A1, CD8B, ASPA, FAM180A, C11orf96, C16orf89, CPEB1, RTL5, SLC29A3, PDE1A, VENTX, FXYD1, KCNJ5, PRDM5, KCND3, CHRDL1, SNAI3, ARHGAP6, SCN7A, ZNF540, FOLR2, ACOXL, CREBL2, COPZ2, ANKRD53, HSPB2, PDGFD, ITGAD, LDB3, MEI1, TCF21, PODN, OSR1, GNGT2, HOXA5, FBXW7, ZBTB16, CDO1, DLG2, MYRIP, FAM107A, PKHD1L1, MAMDC2, EDA2R, CXCR6, RGS1, SSPN, CD8A, PEBP4, ADGRD1, PLAC9, BMP6, ELN
Column: mmc12.xlsx-Sheet1-Matched_samples_n_10_Pre_to_post_differences_in_gene_expression_of_combination_arm_therapy_Arm2_tumors_that_achieved_MPR

Genes (330): XPOT, SLC25A10, OVOL1, BAIAP2L1, HELZ2, PRSS22, SLC35A3, B3GNT5, RAD54B, MCM4, EGFR, ZC3HAV1L, TFAP2C, ANLN, CEP85, EPN3, JUP, RAC3, PRC1, DKC1, TUBG1, LAMC2, PAWR, PARD3, TPX2, PITX1, CKS2, WDHD1, ASPM, BRCA1, PLK4, OAS3, KIF11, MET, TMEM106C, TCN1, PTPRK, CHTF18, MYORG, BMAL2, DDR1, MKI67, PFKP, KIF22, CDC25A, AUNIP, PXMP2, H3C15, KNSTRN, PPP1R13L, CDT1, CDC45, TPBG, GTSE1, ARHGEF16, CLDN1, NECTIN4, CDC6, WDR43, DTL, HS3ST1, TOMM40, PCLAF, SPAG5, CDH3, SH2D3A, KIFC1, GJB3, IL1RAP, DBF4, TIMELESS, ACACA, EPHA2, XRCC2, ACOT7, MVK, PRR7, ZWINT, ELMO3, CCT5, MYBL2, TK1, ASF1B, PHKA1, UHRF1, TICRR, SEMA4B, KIF18B, CDC50B, CEP55, WNT7B, KPNA2, PKP3, PPP1R13B, RASSF7, TPI1, RPL39L, DEPDC1, CENPO, LGR4, TRIP13, CDCA8, LRFN4, POC1A, CCNB1, CDKN3, RNASEH2A, KNL1, LRP11, DTYMK, LAMB3, RFC5, POLD2, PTPRF, CCDC85C, DLG5, ADGRF4, SULT2B1, RANGAP1, SFN, PAK6, IRF6, PUS7, RACGAP1, UNG, RRM2, ORC1, SPINT1, E2F1, TCF19, NUP155, CELSR1, UBE2S, PVR, MRPL12, PAFAH1B3, NETO2, KIF23, NDC1, CRB3, CENPI, NECTIN1, MELK, TRAF4, RIPK4, TYMS, HMGA1, PRRG4, KIF2C, RRM1, RFWD3, IMPA2, HES1, CEACAM19, EPHB4, SRD5A1, ARHGAP8, TNS4, PLPP2, STIL, KLF5, UBE2C, ERCC6L, CHAF1B, ATAD2, CDK1, CDC20, LRRC1, NCAPG2, FKBP4, CDCA3, NUP107, SACK1H, BOP1, IFIT3, PPL, CDCA5, CLSPN, F11R, H4C14, CENPE, RAD51, HJURP, FAM111B, TACSTD2, ESRP1, PERP, TEDC2, MPZL2, GRHL1, CBLC, ABCA12, TONSL, ARHGAP32, CENPF, ARHGAP11A, TOP2A, DLGAP5, CDCA2, KDF1, ATAD3A, TMEM201, MCM2, SLC25A39, NHSL3, H2AX, S100A3, FUT2, CDCA4, MYO19, NCAPD2, CENPN, KIF20A, CDCP1, SMAGP, EHF, TUBB4B, EPB41L4B, RHOV, SLC2A1, KIF4A, GPR87, FIGNL1, IGSF9, NCAPG, ISG15, B4GALNT3, TMEM54, ZDHHC13, RCC1, MCM7, NCAPH, BUB1, PHLDA2, VANGL1, WDR62, CLDN4, ZNF185, KRT15, CCNB2, FOXM1, POLR2H, H4C15, ST6GALNAC2, TMEM40, PEDS1, TESMIN, B3GNT4, SPC24, POLQ, GRHL2, DSP, ORC6, BIRC5, ARHGAP11B, DSCC1, CCNE1, PAQR4, LRP8, NOP56, STARD10, PSPH, ENO1, SACK1D, CENPA, NUSAP1, AURKA, PLK1, EVPL, ECT2, GPR75, CIP2A, C6orf132, FLNB, HROB, LSR, ITGA2, CCNF, PKMYT1, KIF18A, SIX4, INCENP, SPC25, RAD54L, TMPRSS13, WDR45B, NSDHL, CKAP2L, FUT3, RARG, AURKB, ADORA2B, H3C14, KRT19, SGO1, CDH1, POLA2, SLC6A8, ACTL6A, TGFA, MAL2, NIBAN2, EPHA1, CTPS1, TMPRSS4, SPINT2, FANCI, TTK, KRT8, NSUN2, WDR5, DYNC2I2, PAK4, FERMT1, TRIM16, PROSER2, XDH, MUC20, IQGAP3, LAMA5, AGRN, ESRP2, FOXA1, ATAD5, FOXQ1, LAD1, SAPCD2, MCM8, TFAP2A, PLXNB3
Column: mmc12.xlsx-Sheet1-Unnamed_3

Paper: PMC10982989 (part 2 of 2)
